Gene lists read by software from the paper's tables and supplementary files (Rummagene). Names were converted to human gene symbols, whatever the organism studied; row order is not kept.

Genes (1828): AACS, AARD, ABCA5, ABCA6, ABCA7, ABCC9, ABHD4, ABI3, ABLIM3, ABR, ABRAXAS1, ACACA, ACACB, ACAD10, ACAN, ACAT2, ACBD5, ACKR3, ACKR4, ACOT1, ACOT7, ACP6, ACSF2, ACSL1, ACSS2, ACTA2, ACTB, ACTG2, ACVR2A, ADA, ADAM11, ADAM19, ADAMTS1, ADAMTS10, ADAMTS12, ADAMTS14, ADAMTS2, ADAMTS8, ADAMTSL4, ADCY8, ADCY9, ADGRE5, ADGRG6, ADGRL3, ADGRL4, ADH1B, ADM2, ADORA1, ADRA1B, ADRA1D, ADRA2A, AFAP1L2, AFF1, AFP, AGT, AHCYL2, AHNAK2, AHR, AIMP2, AK3, AK4, AK7, AK9, AKR1C1, AKR1C2, ALAD, ALDH1A3, ALDH1B1, ALDH3A2, ALDOC, ALPL, ALYREF, AMDHD2, AMIGO2, AMOT, AMPD3, AMZ1, ANGPT2, ANGPTL2, ANGPTL4, ANK1, ANKRD1, ANKRD10, ANKRD12, ANLN, ANO3, ANP32E, ANTXR1, ANXA4, AOPEP, AOX1, AP1AR, AP1S2, APBB1IP, APC2, APCDD1, APLN, APOBEC3B, APOL4, AQP1, AQP11, AQP7, ARC, ARFGEF3, ARHGAP11A, ARHGAP20, ARHGAP27, ARHGAP33, ARHGDIB, ARHGEF10L, ARHGEF2, ARHGEF3, ARL15, ARL6IP1, ARL8B, ARMC9, ARMH4, ARRDC4, ARSJ, ARSK, ART5, ARVCF, ASAH1, ASAP3, ASF1B, ASIP, ASL, ASPA, ASPM, ASPN, ASTN1, ATAD2, ATAD3A, ATAD3B, ATAD5, ATF5, ATOH8, ATP2A3, ATP6V1B2, ATP6V1G3, ATP8B2, ATP8B3, ATP8B4, ATP9A, AUNIP, AURKA, AURKB, AVEN, B3GALT2, B4GALT5, BACE1, BACE2, BAG1, BARD1, BASP1, BCAT1, BCCIP, BCL11B, BCL2L11, BDKRB1, BDKRB2, BEX5, BGN, BHLHE40, BIRC3, BIRC5, BLM, BMAL2, BMF, BMP2, BNC2, BNIP1, BOK, BOP1, BORA, BPGM, BRCA1, BRCA2, BRINP1, BRINP2, BRIP1, BST2, BUB1, BUB1B, BYSL, BZW2, C11orf87, C11orf96, C12orf56, C12orf75, C14orf132, C1QTNF1, C1QTNF12, C1R, C1RL, C1S, C2, C20orf96, C21orf58, C3, C5orf34, C6orf89, CA11, CA12, CA5B, CAB39L, CABLES1, CACFD1, CACHD1, CACNA1C, CACNB4, CALB2, CALD1, CALM2, CALML6, CAMK1D, CAMK2N1, CAMKK1, CARD6, CARHSP1, CARS1, CARS2, CASP1, CASS4, CAT, CAV2, CAVIN2, CAVIN4, CBS, CBX6, CBX7, CCBE1, CCDC149, CCDC15, CCDC152, CCDC170, CCDC190, CCDC34, CCDC68, CCDC69, CCDC81, CCDC93, CCL2, CCL28, CCN1, CCN2, CCN5, CCNA2, CCNB1, CCNB2, CCNF, CCNG2, CD163L1, CD302, CD46, CD9, CDC14B, CDC20, CDC25A, CDC25C, CDC45, CDC6, CDCA2, CDCA3, CDCA4, CDCA5, CDCA7, CDCA8, CDH15, CDH2, CDH3, CDH5, CDK1, CDK14, CDK2, CDK7, CDKL2, CDKN2D, CDKN3, CDO1, CDON, CDT1, CEBPB, CEBPD, CEBPG, CELF2, CENPA, CENPE, CENPF, CENPH, CENPI, CENPK, CENPM, CENPN, CENPO, CENPQ, CENPT, CENPU, CEP162, CEP55, CERKL, CERS2, CERT1, CES1, CES2, CFAP45, CFD, CFL1, CH25H, CHAC1, CHAF1A, CHAF1B, CHDH, CHI3L1, CHL1, CHLSN, CHMP2B, CHRM2, CHST15, CHTF18, CIART, CIC, CIMAP3, CIP2A, CITED2, CKAP2, CKAP2L, CKB, CKS1B, CKS2, CLCA2, CLCN3, CLCN7, CLDN23, CLEC2B, CLGN, CLIC2, CLIC6, CLIP2, CLMP, CLSPN, CLTB, CLU, CMBL, CMKLR1, CMPK2, CNKSR2, CNN1, CNTN1, CNTN3, CNTNAP2, COL11A1, COL13A1, COL14A1, COL15A1, COL1A1, COL21A1, COL25A1, COL26A1, COL3A1, COL4A1, COL4A2, COL4A3, COL5A1, COL5A2, COL5A3, COL6A6, COL7A1, COL8A1, COLEC12, COLGALT2, CORO2B, COTL1, CPA3, CPAP, CPE, CPED1, CPM, CPNE3, CPNE7, CPVL, CPXM1, CRABP2, CRACD, CREB5, CREBRF, CREG1, CRIP2, CRLF1, CRYBG1, CRYL1, CRYM, CSE1L, CSRP1, CTC1, CTH, CTNND2, CTNS, CTPS1, CTSA, CTSC, CTSF, CTSK, CTSS, CX3CL1, CXCL1, CYB561A3, CYB5A, CYB5R2, CYB5R5, CYBRD1, CYGB, CYP19A1, CYP27A1, CYP2U1, CYP4X1, CYP51A1, CYYR1, DACT1, DAPK2, DBF4, DBF4B, DCLK1, DDAH1, DDI2, DDIAS, DDIT4, DDR1, DDX11, DDX39A, DDX60, DDX60L, DENND10, DENND2A, DENND3, DEPDC1, DEPDC1B, DGAT2, DGKI, DGLUCY, DHCR24, DHCR7, DHFR, DHODH, DHRS3, DHRS7, DHX58, DIAPH3, DISP1, DKC1, DKK3, DLGAP5, DLL1, DMKN, DNA2, DNAH11, DNAJB4, DNAJC9, DNASE1, DNASE1L1, DNM3, DOCK4, DOCK9, DOLPP1, DONSON, DPF1, DPP4, DPP7, DPYSL4, DRAM1, DRAP1, DRC8, DRC9, DRD1, DSEL, DSG2, DSN1, DTL, DTNA, DTWD2, DTX3L, DTYMK, DUSP4, DVL2, DYNC1I1, E2F1, E2F2, E2F7, E2F8, EBNA1BP2, EDA2R, EDN1, EEA1, EEPD1, EFNB2, EGFL6, EGR1, EHBP1L1, EHD1, EIF2S2, EIF4B, EIF4EBP1, EIF5A, ELAPOR2, ELN, ELOVL2, ELOVL3, EME1, EMILIN2, EML1, EML5, ENO2, ENPEP, ENPP4, ENPP5, EPAS1, EPB41, EPB41L1, EPB41L3, EPHA2, EPHA4, EPSTI1, ERAP2, ERCC6L, ERFE, ERG28, ERMP1, ERO1B, ESCO2, ESPL1, ETV4, ETV5, EVA1A, EVC, EVI2B, EXO1, EXOC6, EXOC6B, EXOSC6, EXOSC8, EYA1, EZH2, EZR, F3, FABP3, FABP5, FADS1, FADS2, FADS3, FAM111B, FAM117A, FAM117B, FAM167B, FAM171A2, FAM171B, FAM180B, FAM20A, FAM216A, FANCA, FANCC, FANCD2, FANCI, FAP, FARSB, FASN, FAXDC2, FBLIM1, FBLN1, FBLN2, FBXL8, FBXO2, FBXO32, FBXO43, FBXO5, FCRLA, FDFT1, FDPS, FEN1, FERMT2, FERMT3, FGF1, FGF18, FGF5, FGF7, FGF9, FGFR2, FGFR3, FHIT, FIGNL1, FILIP1L, FJX1, FLVCR1, FMO1, FMO4, FN3K, FOLR3, FOSL1, FOXC1, FOXC2, FOXF2, FOXM1, FOXN3, FOXO1, FOXO4, FOXRED2, FOXS1, FRAS1, FRMD3, FRMD4A, FRMD5, FST, FTH1, FTO, FUCA1, FUS, FUT8, FYB1, FYCO1, FZD1, FZD3, FZD4, GAA, GABARAPL1, GALE, GALM, GALNT11, GALNT12, GALNT15, GALNT16, GALNT5, GAP43, GAS7, GATA6, GBA1, GCLM, GCNT1, GCNT3, GDE1, GDF10, GDF15, GDF5, GDF6, GEN1, GGA2, GGT5, GINS1, GINS2, GINS3, GINS4, GLB1, GLCCI1, GLCE, GLDN, GLIPR1, GLIS3, GLMP, GLRB, GLUL, GM2A, GMIP, GMNN, GMPPB, GNPDA1, GNPNAT1, GNPTAB, GNS, GOT1, GPAT2, GPATCH4, GPC4, GPCPD1, GPNMB, GPR137B, GPR68, GPRC5B, GPSM3, GPT2, GPX3, GRAMD4, GREM1, GRN, GRPEL2, GSAP, GSTA1, GSTA2, GTF3C6, GTSE1, GUCY1A1, GUCY1A2, GUCY1B1, H2AC6, H2AX, H2AZ1, H2BC11, H2BC21, H2BC5, H3C10, H6PD, HAND2, HAPLN1, HAS2, HASPIN, HAUS1, HAUS8, HBEGF, HCN1, HELLS, HENMT1, HEPH, HERC1, HERC5, HERC6, HES1, HES4, HEXA, HEXB, HEY2, HEYL, HGD, HHEX, HHIP, HIP1R, HIRIP3, HJURP, HK2, HLA-E, HMBS, HMGB2, HMGCR, HMGCS1, HMGN2, HMMR, HMOX1, HNRNPAB, HNRNPH1, HNRNPH3, HPRT1, HRCT1, HRH1, HRK, HROB, HS1BP3, HS3ST2, HS3ST3B1, HS6ST3, HSD17B11, HSD17B14, HSD17B6, HSD17B7, HSF4, HSP90B1, HSPA1B, HSPA4L, HSPA5, HSPB8, IARS1, ID4, IDH1, IDI1, IDS, IER3, IER5L, IFI16, IFI27, IFI44L, IFI6, IFIH1, IFIT1, IFIT2, IFIT3, IFITM1, IFRD1, IFT80, IGDCC4, IGFBP1, IGFBP4, IGFBP5, IGSF10, IGSF3, IL13RA1, IL16, IL17RD, IL1R1, IL1RN, IL32, IL33R, IL6R, IL7R, IMPDH1, INA, INHBA, INMT, INSIG1, INSYN1, INSYN2B, IPMK, IQCE, IQCJ-SCHIP1, IQGAP3, IRAK1, IRF4, IRF7, IRS2, IRX6, ISG15, ISM1, ITGA1, ITGA6, ITGA7, ITGA8, ITGA9, ITGB3BP, ITIH5, ITPKB, ITPR1, IVNS1ABP, JADE1, JAG1, JAG2, JAM2, JPH2, JPT1, JPT2, KALRN, KANK1, KANK2, KANSL1L, KATNIP, KCNAB2, KCND2, KCNG1, KCNJ2, KCNJ6, KCNJ8, KCNK15, KCNK6, KCNMB1, KCNN4, KCNQ3, KCTD12, KCTD15, KCTD7, KDM7A, KDSR, KHDRBS3, KIAA0513, KIAA1217, KIF11, KIF13B, KIF14, KIF15, KIF18A, KIF18B, KIF20A, KIF20B, KIF22, KIF23, KIF24, KIF2C, KIF3C, KIF4A, KIFC1, KIFC2, KLHDC7B, KLHL13, KLHL21, KLHL24, KLHL29, KLHL38, KNL1, KNSTRN, KNTC1, KPNA2, KREMEN1, KREMEN2, KRT14, KRT16, KRT17, KRT18, KRT7, KRT9, L1CAM, L3HYPDH, LACTB, LAMA1, LAMA3, LAMA5, LAMP2, LARGE1, LCAT, LCNL1, LCTL, LDB2, LDHA, LDLR, LEPR, LETMD1, LGR5, LIG1, LIMD2, LIMK1, LIMS2, LIN9, LIPA, LMBRD1, LMNB1, LMNB2, LMO3, LMO4, LMOD1, LOC102724594, LOX, LOXL2, LOXL4, LPCAT1, LPCAT3, LPIN1, LPXN, LRP10, LRP1B, LRP3, LRP5, LRRC15, LRRC3, LRRC32, LRRC46, LRRC59, LRRN4CL, LSAMP, LSM5, LSR, LSS, LYNX1, LYPD6, LYPD6B, M6PR, MAD2L1, MAD2L2, MAF, MAFB, MAGEE1, MAGOHB, MAK16, MALL, MAMDC2, MAN1A1, MAN1C1, MAN2A2, MANBA, MAOA, MAP3K12, MAP3K14, MAP3K5, MARCKSL1, MARCO, MATN2, MBP, MC4R, MCAM, MCM10, MCM2, MCM3, MCM4, MCM5, MCM7, MCM8, MCOLN1, MCOLN3, MDGA1, ME3, MED8, MEGF8, MEGF9, MELK, MEOX2, MFAP4, MFAP5, MFHAS1, MGAT4A, MGAT4B, MICA, MICAL2, MIS18A, MITF, MKI67, MKX, MLPH, MME, MMP1, MMP11, MMP14, MMP15, MMP2, MMP27, MMP3, MMS22L, MND1, MNS1, MOCOS, MOV10L1, MPV17, MREG, MRGPRE, MROH1, MRPL17, MRPL24, MRTO4, MSC, MSI2, MSMO1, MSRB1, MTBP, MTFR2, MTHFD1L, MTHFD2, MTHFD2L, MTHFR, MTMR11, MTSS1, MTSS2, MUS81, MVD, MVK, MX1, MX2, MXD3, MXI1, MYB, MYBL1, MYBL2, MYC, MYCBP, MYEF2, MYH1, MYH11, MYH2, MYH3, MYL12A, MYL6, MYO10, MYO1E, MYO7B, MYOCD, MYPN, MZT1, N4BP2L1, NAMPT, NAPEPLD, NASP, NATD1, NAV3, NBPF1, NBPF12, NCALD, NCAM2, NCAPG, NCAPG2, NCAPH, NCAPH2, NCF2, NCR3LG1, NDC1, NDC80, NDNF, NEDD9, NEFM, NEIL3, NEK10, NEK2, NEK7, NES, NETO2, NEU1, NEURL1B, NEXN, NFIA, NFKB2, NGF, NGFR, NHERF2, NID2, NMB, NME1, NOP56, NOTCH3, NPAS1, NPAS4, NPC1, NPC2, NPM3, NPTX1, NQO1, NR2F1, NREP, NRG1, NRGN, NRM, NRP2, NRXN3, NSDHL, NSMF, NTN1, NTN4, NTRK2, NTSR1, NUAK2, NUDT1, NUDT4, NUDT4B, NUF2, NUP88, NUSAP1, NXN, NXPH3, NYAP1, NYNRIN, OAS1, OAS2, OASL, OBSCN, ODAD2, ODC1, ODF2, OGFRL1, OIP5, OLFM2, OLFML1, OLFML2B, OLR1, OMG, ORC1, ORC6, OSBP2, OSBPL1A, OSTM1, OXTR, P2RX4, P2RX7, P3H4, PA2G4, PAICS, PALMD, PAM, PANK1, PAQR4, PARP9, PBK, PBX3, PCBP3, PCDH1, PCDHGA11, PCDHGA12, PCDHGA3, PCDHGA5, PCDHGA6, PCDHGA7, PCDHGB1, PCDHGB7, PCDHGC3, PCK2, PCLAF, PCLO, PCMTD1, PCNA, PCNX2, PCSK5, PCSK9, PCYOX1, PDC, PDCD1LG2, PDCD5, PDE3A, PDE4B, PDE4DIP, PDGFD, PDK4, PDLIM5, PDLIM7, PDPN, PDZD4, PDZRN3, PEAR1, PEG10, PELI3, PEPD, PERP, PFKFB3, PFKFB4, PFKP, PFN1, PFN2, PGAP6, PGF, PGM2L1, PGPEP1, PHACTR1, PHACTR3, PHF19, PHGDH, PHKG1, PHLDA2, PHYHD1, PI16, PIANP, PIEZO2, PIF1, PIK3IP1, PIK3R1, PIMREG, PIP4K2A, PIP4P1, PIP4P2, PKD1L2, PKIA, PKMYT1, PKNOX2, PKP1, PLA2G15, PLA2G4A, PLA2R1, PLAAT4, PLAT, PLCB1, PLCB4, PLCD3, PLCXD1, PLD1, PLEKHA7, PLEKHG2, PLEKHM1, PLEKHM2, PLIN4, PLK1, PLK4, PLOD2, PLP2, PLPP5, PLPPR4, PLSCR1, PLSCR4, PLTP, PLXDC2, PLXNA4, PLXNC1, PMP22, PNLIPRP3, PNMA6A, PNPLA3, POC1A, PODN, POFUT3, POLA2, POLE2, POLQ, POLR3D, POMGNT2, POSTN, PPARGC1A, PPARGC1B, PPIF, PPIL1, PPL, PPM1L, PPP1R14A, PPP1R3B, PRAG1, PRCP, PRELP, PRICKLE2, PRIM1, PRIM2, PRIMA1, PRKAR2B, PRKCH, PRKD1, PRKG2, PRKN, PROS1, PRR11, PRR33, PRRG1, PRSS23, PRTFDC1, PRUNE2, PRX, PRXL2A, PRXL2C, PSAT1, PSEN2, PSG1, PSG5, PSG7, PSMC3, PSMC3IP, PSME2, PSMG3, PSPH, PSRC1, PTCHD4, PTGDS, PTGER1, PTGER4, PTGES, PTGFR, PTGIR, PTK7, PTPRA, PTPRU, PTTG1, PTX3, PXYLP1, PYCR1, PYGL, QPCT, QPRT, RAB11FIP3, RAB20, RAB27B, RAB29, RAB31, RAB33A, RAB3IL1, RAB42, RAB8B, RACGAP1, RAD18, RAD51AP1, RAD54L, RAG1, RAN, RANBP1, RAPGEF5, RASD1, RASEF, RASGRP2, RASL12, RASSF2, RAVER2, RBL1, RBM43, RBM47, RCBTB1, RCOR2, RECK, RECQL4, REEP2, REEP4, RELB, REM1, RENBP, RETREG1, RETREG2, RETSAT, REV3L, REXO5, RFC2, RFC3, RFC4, RFC5, RFLNA, RGCC, RGL1, RGMB, RGS2, RGS20, RGS22, RGS4, RHBDD2, RHOC, RHOJ, RHOQ, RIGI, RIMS4, RIN1, RIN2, RIPK3, RIPK4, RIPOR3, RMI2, RNF123, RNF128, RNF13, RNF144A, RNF144B, RNF145, ROR2, RPA3, RPL17, RPL22L1, RPL39L, RPS6KA1, RPS6KA2, RPTN, RRAD, RRAGB, RRAGD, RRM1, RRM2, RRM2B, RSAD2, RSPH3, RSPO3, RTKN2, RUBCNL, RUMY4, RUVBL1, RUVBL2, RYR3, S100A16, S100A3, S1PR1, SACK1D, SALL2, SAMD12, SAMHD1, SAPCD2, SASS6, SATB1, SAV1, SBSN, SC5D, SCARA5, SCARB1, SCARB2, SCD, SCIN, SCN1A, SCN1B, SCN2A, SCPEP1, SCRG1, SCUBE3, SDC2, SDCBP, SDK2, SEC14L5, SEC61G, SECTM1, SEL1L3, SELENOP, SEMA5A, SEMA5B, SERAC1, SERPINB2, SERPINE1, SERPINF1, SERPING1, SERPINH1, SERTAD4, SESN2, SETDB2, SFRP1, SFRP4, SFXN2, SFXN5, SGCD, SGK1, SGO1, SGO2, SH2B2, SH2D3C, SH3BP5, SH3PXD2B, SH3RF1, SHB, SHC2, SHC3, SHCBP1, SHISAL1, SHMT1, SHMT2, SHROOM3, SIRPA, SIX2, SKA1, SKA2, SKA3, SLC17A5, SLC17A7, SLC17A9, SLC19A3, SLC1A3, SLC1A4, SLC1A5, SLC1A7, SLC25A10, SLC25A23, SLC26A2, SLC27A3, SLC29A1, SLC2A10, SLC2A13, SLC2A5, SLC30A1, SLC35E2B, SLC35F5, SLC37A1, SLC38A1, SLC38A6, SLC39A8, SLC3A2, SLC40A1, SLC43A1, SLC44A1, SLC44A3, SLC47A1, SLC4A2, SLC4A4, SLC5A3, SLC68A1, SLC6A15, SLC6A6, SLC6A8, SLC6A9, SLC7A1, SLC7A11, SLC7A14, SLC7A5, SLC7A8, SLC8A1, SLC9B2, SMAD6, SMAD7, SMARCA2, SMCR8, SMIM10L2B, SMIM43, SMO, SMOC1, SMOX, SMPD1, SMPDL3A, SMS, SMTN, SNAI1, SNAI3, SNCA, SNED1, SNN, SNRPA, SNRPA1, SNRPD1, SNRPG, SNX1, SNX2, SNX29, SNX9, SOCS2, SOD2, SOD3, SORBS2, SOX4, SPAAR, SPAG5, SPARC, SPATA13, SPATA17, SPC24, SPC25, SPDL1, SPECC1, SPEF1, SPG21, SPHK1, SPINT2, SPOCD1, SPON2, SPRED3, SPRING1, SPRN, SPRY1, SPRY4, SPTBN4, SPTLC3, SQLE, SREBF2, SRM, SRPX, SRSF7, SSTR1, ST3GAL6, STAC, STAM, STAMBPL1, STARD5, STAT2, STAT5A, STC1, STC2, STEAP1, STEAP1B, STEAP2, STIL, STK17A, STK32B, STK39, STMN1, STMN2, STOM, STON2, STRADB, STRIP2, STUM, STX3, STXBP1, STYK1, SULT1C2, SULT4A1, SUV39H1, SUV39H2, SV2A, SVIL, SWT1, SYBU, SYT12, SYT14, TACC3, TACR2, TAFA2, TAGLN, TAGLN2, TALDO1, TAMALIN, TARS1, TBC1D14, TBC1D16, TBC1D2B, TBC1D4, TBC1D5, TBCD, TBX18, TBX3, TCF19, TCN2, TEAD4, TEDC1, TEDC2, TEKTIP1, TENT5B, TES, TET3, TFDP2, TFPI2, TGFB1I1, TGFBR2, TGFBR3, TGM1, TGM5, THAP10, THBD, THBS2, THEMIS2, THOP1, TIAM1, TICRR, TIMELESS, TIPARP, TIPE1, TIPE3, TK1, TLE1, TM6SF2, TM7SF2, TMC4, TMEFF2, TMEM106A, TMEM123, TMEM132B, TMEM140, TMEM144, TMEM170B, TMEM184A, TMEM192, TMEM25, TMEM35A, TMEM37, TMEM38B, TMEM50B, TMEM53, TMEM64, TMEM79, TMEM8B, TMEM97, TMPO, TMT1A, TMTC1, TNFAIP3, TNFAIP8, TNFRSF10C, TNFRSF12A, TNFRSF14, TNFRSF21, TNFSF10, TOLLIP, TOMM40, TONSL, TOP2A, TOR1AIP1, TOX, TP53, TP53INP1, TP63, TPD52L1, TPM1, TPM2, TPM3, TPP1, TPRG1, TPST1, TPX2, TRAF2, TRAF3IP2, TRAF4, TRAF5, TRAIP, TRAK2, TRANK1, TREH, TRIB2, TRIB3, TRIL, TRIM2, TRIM25, TRIM47, TRIM63, TRIM67, TRIM69, TRIM7, TRIM9, TRIP13, TROAP, TRPC4, TRPC6, TRPM7, TSEN15, TSHR, TSHZ2, TSPAN10, TSPAN11, TSPAN14, TSPAN18, TSPAN2, TSSK6, TTC9, TTK, TTLL6, TTYH3, TUB, TUBA1B, TUBA1C, TUBB, TUBB4B, TUBB6, TUBE1, TUBG1, TWIST2, TXNDC16, TXNIP, TYMS, UBASH3B, UBE2C, UBE2L6, UBE2S, UBE2T, UCHL1, UGDH, UHRF1, UNC93B1, UPF3B, USP18, VAC14, VAMP4, VARS1, VASH2, VASP, VAT1, VCAM1, VPS41, VRK1, VSIG10L, VWA5A, VWCE, WARS1, WASHC2A, WASHC2C, WDR1, WDR19, WDR31, WDR35, WDR62, WDR76, WDR81, WFDC1, WIPF3, WIPI1, WNT11, WNT4, XBP1, XG, XKR5, XRCC2, YARS1, ZBTB43, ZBTB44, ZCCHC14, ZCCHC18, ZDHHC1, ZDHHC23, ZDHHC7, ZFP14, ZFP36, ZFYVE26, ZGRF1, ZMAT3, ZMIZ1, ZNF106, ZNF33B, ZNF367, ZNF385A, ZNF391, ZNF395, ZNF436, ZNF608, ZNF618, ZNF774, ZWILCH, ZWINT, ZYX
Column: mmc4.xls-Untreated_vs_KU60019-SYMBOL

Genes (2015): A2M, A4GALT, AARD, ABAT, ABCA13, ABCA4, ABCA9, ABCC1, ABCC3, ABCC4, ABCC9, ABHD12, ABHD12B, ABHD5, ABI3, ABI3BP, ABL2, ABLIM1, ABLIM3, ABTB2, ACADL, ACAT2, ACBD5, ACE, ACKR3, ACKR4, ACOT1, ACOX2, ACSL1, ACSS1, ACTA2, ACTC1, ACTG2, ACTR3C, ACVR1C, ADAMTS1, ADAMTS10, ADAMTS12, ADAMTS15, ADAMTS5, ADAMTS8, ADAMTSL3, ADAMTSL5, ADAP1, ADCY4, ADCY7, ADGRD1, ADGRE5, ADGRL2, ADGRL3, ADH5, ADK, ADM2, ADORA2B, ADPRM, ADRA1B, ADRA1D, ADRA2A, ADRA2C, AFAP1L2, AFF1, AFF2, AFF3, AFMID, AGAP9, AHR, AIF1L, AK4, AK5, AKAP19, AKAP6, AKIP1, AKNAD1, AKR1B10, AKR1C1, AKR1C2, ALDH16A1, ALDH1B1, ALDOB, ALDOC, ALKBH2, ALPL, ALX1, AMIGO1, AMIGO2, AMOT, AMPD3, AMPH, ANAPC13, ANGPT1, ANK1, ANKH, ANKRD1, ANKRD13A, ANKRD2, ANKRD27, ANKRD29, ANKRD40, ANO3, ANO4, ANTXR1, ANXA1, ANXA3, ANXA8, AOX1, APBB1IP, APCDD1, APCDD1L, APLP1, APOD, APOL1, APOLD1, APPL2, AQP1, AQP3, AR, ARAP2, ARAP3, ARC, ARFGEF1, ARFGEF3, ARHGAP20, ARHGAP24, ARHGAP6, ARHGDIB, ARHGEF16, ARHGEF28, ARHGEF6, ARL3, ARL4C, ARMH4, ARSB, ASAH2, ASAP3, ASIC1, ASPH, ASS1, ATAD3C, ATF5, ATF7IP2, ATOSA, ATP10A, ATP10D, ATP11A, ATP13A3, ATP1B1, ATP23, ATP2A3, ATP5ME, ATP6V0E2, ATP6V1B2, ATP6V1C1, ATP8B1, ATP8B3, ATP8B4, ATRX, AURKA, AVL9, AXIN2, B3GALNT1, B4GALT5, B4GALT6, B9D1, BACE2, BAIAP2, BAIAP2L1, BAZ2B, BBS7, BCAM, BCAT1, BCHE, BCL11A, BCL7A, BCS1L, BDKRB1, BDKRB2, BEGAIN, BEND7, BEX1, BEX5, BGN, BHLHE41, BIRC5, BKGD, BMERB1, BMP1, BMP2K, BMP4, BMP6, BMPER, BMPR1B, BNC1, BNC2, BPGM, BPI, BRINP1, BTG2, BTN2A2, BTN3A3, C10orf67, C11orf96, C12orf56, C14orf93, C16orf86, C1QL1, C1QL3, C1QTNF3, C1QTNF6, C1RL, C1orf115, C1orf198, C1orf21, C1orf54, C2, C21orf91, C22orf15, C3, C3orf70, C4orf46, C5orf63, CA12, CABCOCO1, CABLES1, CACNA1C, CACNA1G, CACNB1, CACNB2, CACNB4, CADM1, CADPS, CADPS2, CALB2, CALML6, CAMK1D, CAMK2D, CAMK2N2, CAPS, CARD10, CARD16, CARMIL1, CARMIL2, CASK, CASP1, CASP6, CASS4, CASTOR2, CATSPER1, CBR3, CBS, CCDC102A, CCDC136, CCDC144A, CCDC152, CCDC170, CCDC180, CCDC190, CCDC28B, CCDC34, CCDC71L, CCDC74B, CCDC81, CCDC87, CCL26, CCN2, CCN4, CCN5, CCNB1, CCNB2, CCND1, CCT6B, CCZ1, CCZ1B, CD109, CD248, CD36, CD46, CD58, CD72, CD74, CD81, CD82, CD9, CDA, CDC14B, CDC20, CDC42EP1, CDC42EP5, CDC50B, CDCA3, CDCA5, CDCA7L, CDH1, CDH11, CDH13, CDH15, CDH2, CDH3, CDH4, CDHR3, CDK14, CDK15, CDK17, CDKN2D, CDKN3, CDO1, CEBPD, CELF2, CELSR1, CEND1, CENPA, CENPH, CENPM, CEP250, CERS4, CERT1, CES1, CFAP300, CFAP418, CFAP53, CFAP69, CFH, CFHR1, CH25H, CHAC1, CHADL, CHD4, CHN1, CHORDC1, CHRDL1, CHRM2, CHST15, CIB2, CILP2, CITED2, CKS1B, CLCN7, CLDN1, CLDN11, CLDN12, CLDN23, CLEC14A, CLEC3B, CLGN, CLIC6, CLIP4, CLMB, CLMP, CLTB, CMKLR1, CMKLR2, CMTM4, CMYA5, CNGA3, CNIH3, CNKSR2, CNN2, CNST, CNTN3, CNTN5, CNTNAP2, COL10A1, COL13A1, COL14A1, COL15A1, COL16A1, COL18A1, COL21A1, COL26A1, COL4A4, COL4A5, COL5A1, COL5A2, COL5A3, COL6A1, COL6A6, COL7A1, COL8A1, COL8A2, COMP, COPZ2, CORIN, CORO2A, COX7A1, CPA4, CPED1, CPNE7, CPS1, CPZ, CRABP2, CRACR2A, CREG1, CRELD1, CRIM1, CRIP1, CRISPLD2, CRLF1, CSAD, CSRP1, CST6, CSTA, CTNND2, CTR9, CTSB, CTSK, CTSO, CTXN1, CUTC, CX3CL1, CX3CR1, CXCL1, CXCL12, CXCL14, CXCL16, CXCL6, CXCL8, CXXC5, CYB5A, CYB5R2, CYFIP2, CYGB, CYLD, CYP21A2, CYP27A1, CYP27C1, CYP4V2, CYP7A1, CYRIA, CYYR1, D2HGDH, DAAM2, DAB1, DAB2, DAPK1, DBN1, DCAF6, DCBLD2, DCST2, DCTN1, DDIT3, DDIT4, DDIT4L, DDR1, DDX3Y, DDX60L, DEK, DENND2D, DEPP1, DEPTOR, DES, DGKA, DGKI, DHODH, DHRS3, DHRS4L2, DIO2, DIPK1A, DIRAS2, DIS3L, DKK1, DKK2, DKK3, DKKL1, DLGAP5, DLX1, DMKN, DMPK, DNAAF9, DNAH11, DNAI3, DNAJB6, DNAJC15, DNM1, DOCK11, DOCK2, DOCK4, DOK6, DPH5, DPP4, DPT, DPYD, DPYSL2, DPYSL3, DRC10, DRD1, DSE, DSEL, DSG2, DSP, DSTYK, DTWD1, DTX4, DUSP1, DUSP15, DUSP5, DUSP8, DYNC1I1, DYNLL2, EBF3, ECH1, EDIL3, EDN1, EDNRA, EEA1, EEIG1, EEPD1, EFEMP1, EFHB, EFHD1, EFNA5, EFNB1, EFNB2, EFS, EGFL6, EGR2, EHBP1L1, EHD3, EHD4, EIF1AY, EIF2S3, EIF3C, EIF4E3, EIF4EBP1, ELAPOR2, ELFN1, ELL2, ELN, EMB, EMCN, EMILIN2, EMP3, EMX2, EN1, ENAH, ENKD1, ENPP2, ENPP4, ENPP5, ENTPD1, ENTPD4, ENTPD7, EPB41, EPB41L3, EPDR1, EPG5, EPHA5, EPHB1, EPHB6, ERBIN, ERCC6, EREG, ERG, ERO1A, ERRFI1, ESPNL, ESR1, ETS2, ETV1, ETV5, EVA1B, EVI2A, EXO5, EXOC6, EXTL1, EYA1, EYA2, F2R, F2RL2, F3, FABP3, FABP5, FADS2, FAHD2A, FAIM2, FAM107A, FAM167A, FAM174B, FAM20A, FAM20C, FAM229B, FAM43A, FAM86B1, FAM89A, FAP, FARP1, FAT1, FBLL1, FBLN2, FBN2, FBXL2, FBXO32, FBXO41, FEM1C, FERMT1, FERMT3, FEZ2, FGD4, FGF12, FGF13, FGF18, FGF2, FGF7, FGF9, FGFR3, FHAD1, FHDC1, FHL1, FHOD1, FHOD3, FKBP1C, FKBP5, FLG, FLNB, FLNC, FMN1, FMNL1, FMO2, FMO3, FMO4, FMOD, FNDC1, FNDC11, FNDC5, FOCAD, FOLR1, FOLR3, FOSL2, FOXC2, FOXF2, FOXL2NB, FOXN3, FOXO1, FOXO3, FOXO4, FOXQ1, FOXS1, FRAS1, FRMD3, FRMD5, FRMPD3, FRMPD4, FRY, FSD1, FSTL3, FTH1, FTL, FTO, FUT8, FZD4, FZD5, FZD8, GABBR2, GABRA5, GABRB3, GAD1, GALC, GALNS, GALNT12, GALNT14, GALNT15, GALNT16, GALNT17, GALNT18, GALNT3, GALNT5, GAMT, GAP43, GAS1, GAS6, GAS7, GATA6, GATD3, GBP2, GCH1, GDA, GDF15, GDF5, GDF6, GFRA1, GGH, GGT5, GGTA1, GHR, GIPC3, GJA1, GJA3, GJD2, GK5, GLB1, GLDC, GLDN, GLE1, GLI2, GLIS2, GLIS3, GLMP, GLRX, GMNC, GNAO1, GNAQ, GNAZ, GNB4, GNG2, GNPDA1, GNPTAB, GOLGA8M, GOT1, GPAT2, GPC4, GPM6B, GPNMB, GPR153, GPR162, GPRC5A, GPRC5B, GRAMD2B, GREM1, GREM2, GRIA1, GRIA3, GRIK2, GRIN3A, GRK3, GSAP, GSKIP, GSTM4, GSTM5, GUCY1A1, GUCY1B1, GXYLT2, GYG2, H1-10, H2AX, H2AZ1, H3C10, H6PD, HAAO, HACD4, HAND2, HAPLN1, HAS2, HAUS6, HCAR1, HCN2, HDAC9, HEBP2, HEG1, HERC3, HES1, HES4, HEXB, HEY2, HEYL, HGD, HHAT, HHEX, HHIP, HHIPL1, HIP1, HIP1R, HIPK2, HIRIP3, HIVEP3, HLA-A, HLA-DPA1, HLA-DPB1, HLA-F, HMGN2, HMOX1, HNRNPA1L3, HORMAD1, HOXA3, HOXB13, HOXB3, HOXB5, HOXB6, HOXB7, HOXB8, HOXC4, HOXC6, HOXC8, HOXC9, HPCAL1, HPSE, HR, HRH1, HRH2, HRK, HS3ST3B1, HS6ST3, HSBP1L1, HSCB, HSD11B1, HSD17B11, HSD17B14, HSD17B6, HSF4, HSPB3, HSPB7, HSPB8, HTATIP2, HTR2A, HTRA1, HTRA3, HUNK, HYCC1, ICAM2, ID1, ID4, IER2, IER3, IFI27, IFIT1, IFT22, IFT27, IFT46, IGDCC4, IGFBP1, IGFBP2, IGFBP3, IGFBP5, IGFBP7, IGFBPL1, IGFN1, IGSF10, IGSF3, IL12A, IL13RA1, IL13RA2, IL17RA, IL17RE, IL18R1, IL1B, IL1R1, IL1RN, IL20RB, IL27RA, IL31RA, IL32, IL33R, IL34, IL4R, IL6, IL7, IL7R, IMPDH2, INA, INAFM2, INHBA, INHBB, INMT, INO80C, INPP4B, IQGAP3, IRF1, IRF4, IRF6, IRF7, IRS1, IRS2, IRX6, ISLR, ISM1, ISYNA1, ITGA3, ITGA4, ITGA7, ITGA8, ITGA9, ITGB2, ITGB8, ITIH3, ITIH5, ITPR1, ITSN1, JADE2, JAG1, JAM2, JCHAIN, JHY, JPH2, JUN, JUNB, JUND, KAZALD1, KAZN, KBTBD11, KCNA1, KCNA4, KCND2, KCND3, KCNF1, KCNG1, KCNH1, KCNJ12, KCNJ15, KCNJ2, KCNJ8, KCNK1, KCNK15, KCNK2, KCNMA1, KCNMB1, KCNT2, KCTD10, KCTD15, KDM5D, KDR, KIAA1549, KIAA1549L, KIAA1755, KIF13A, KIF13B, KIF15, KIF17, KIF20A, KIF22, KIF26B, KIF2C, KIF3C, KLF2, KLF4, KLF5, KLF7, KLHDC7B, KLHL2, KLHL35, KPNA2, KPTN, KREMEN1, KRT14, KRT16, KRT17, KRT18, KRT7, KRT80, KRT9, KRTAP1-5, KRTAP2-3, KYAT3, L1CAM, L3MBTL4, LACTB, LAMA1, LAMA3, LAMA5, LAMB1, LARP4, LAYN, LBH, LCA5L, LCLAT1, LCNL1, LDB2, LDOC1, LENG9, LEP, LEPR, LEPROT, LGALS3BP, LGALS9, LGALS9C, LGI2, LGMN, LGR5, LHFPL2, LHPP, LHX8, LIAT1, LIFR, LIMD2, LIMS2, LIN7A, LMCD1, LMNTD1, LMO2, LMOD1, LMX1B, LNPEP, LNPK, LOC102724560, LOX, LOXL1, LOXL3, LOXL4, LPAR1, LPAR5, LPCAT4, LPIN2, LPXN, LRATD1, LRATD2, LRIG1, LRP10, LRP5, LRRC15, LRRC17, LRRC2, LRRC23, LRRC32, LRRC61, LRRC73, LSAMP, LSP1, LSR, LTBP1, LTBP2, LTBP3, LTBP4, LUM, LY6K, LY75, LYPD1, LYPD6, LYPD6B, LYSMD4, LZTS1, LZTS3, M6PR, MAB21L1, MACO1, MACROH2A2, MAD2L1, MAD2L2, MAF, MAFB, MAGI1, MAL2, MALT1, MAN1A1, MAN1C1, MANEAL, MAOA, MAP2, MAP3K14, MAP4K3, MAP7D2, MAPK13, MAPRE2, MARCKSL1, MARVELD2, MASP1, MATN2, MBNL2, MBOAT2, MC4R, MCF2L, MCTP2, MDFI, ME3, MED19, MEGF6, MEI4, MEIS2, MELTF, MEST, METAP1, METRNL, MEX3A, MEX3B, MFAP2, MFAP3L, MFAP4, MFGE8, MGARP, MGAT4A, MGAT4B, MGP, MICAL1, MICALL2, MICB, MID1, MIF4GD, MILR1, MINAR1, MIOX, MISP, MKX, MLKL, MMAB, MME, MMP1, MMP11, MMP12, MMP16, MMP17, MMP2, MMP24, MMP3, MN1, MOB1B, MOK, MORC4, MOSPD2, MOXD1, MPC2, MPDZ, MPP3, MPPED2, MPV17L, MPZ, MPZL1, MRAP2, MRAS, MRGPRF, MRPL17, MRPS18B, MSC, MSI2, MSRB1, MSTN, MSX2, MTHFD2, MTSS1, MTSS2, MTUS1, MUC20, MX1, MX2, MXRA5, MYBL2, MYEF2, MYH1, MYH10, MYH2, MYH3, MYL3, MYL5, MYLK, MYO10, MYO15B, MYO5A, MYOCD, MYOM1, MYPN, NAA10, NAALAD2, NABP1, NABP2, NALF1, NAPRT, NAT14, NAV3, NBPF20, NCALD, NCAM1, NCAM2, NCK2, NCKAP5, NDC80, NDP, NDRG2, NECAB3, NEDD4, NEGR1, NEIL3, NEK2, NETO1, NETO2, NF2, NFASC, NFATC2, NFIA, NFKB2, NFKBIA, NFKBIL1, NFKBIZ, NGEF, NGF, NGFR, NHERF2, NHSL1, NHSL2, NINJ1, NIPAL3, NKD1, NKX2-5, NKX3-1, NKX6-1, NLGN4Y, NLN, NME1, NOSTRIN, NOTCH2NLA, NOTCH3, NOX4, NPAS1, NPAS2, NPC2, NPIPA5, NPTX1, NPTXR, NPW, NR2F2, NR3C2, NR4A3, NR5A2, NR6A1, NRG1, NRIP1, NRK, NRM, NRN1, NRP2, NRXN2, NSMCE1, NSUN7, NT5C2, NT5M, NTHL1, NTM, NTN1, NTN4, NTNG1, NTRK2, NTRK3, NTSR1, NUDT1, NUDT2, NUDT4, NUDT8, NUSAP1, NUTM2G, NXPH4, OAF, OCEL1, OCIAD2, ODAD2, ODAD3, ODC1, ODF2, ODF2L, OGFRL1, OLFM2, OLFML1, OLFML2A, OLFML2B, OLFML3, OMD, OPCML, OPHN1, OR1J4, OR7D2, OSBPL10, OSBPL3, OSBPL7, OSBPL8, OSMR, OSR2, OSTM1, OTOGL, OTULINL, OXER1, OXTR, P2RX4, P4HA3, PABPC5, PAG1, PAK3, PALD1, PALM, PALM3, PALMD, PAM16, PAMR1, PANX2, PAPPA, PARD6G, PARP15, PATJ, PAX3, PAX9, PBX3, PBX4, PC, PCDH1, PCDH7, PCDHB2, PCDHB4, PCDHGA12, PCDHGA4, PCDHGA5, PCDHGB6, PCED1B, PCK2, PCOLCE2, PCP4, PCSK1N, PCSK7, PCSK9, PDC, PDE1A, PDE1C, PDE3B, PDE4B, PDE5A, PDGFB, PDGFD, PDGFRB, PDGFRL, PDK1, PDLIM1, PDLIM2, PDLIM5, PDLIM7, PDPN, PDZD4, PEAR1, PEG10, PELI2, PENK, PERP, PEX11G, PGF, PGM2, PGM5, PGR, PGRMC1, PHACTR1, PHACTR3, PHF8, PHGDH, PHLDA2, PICK1, PIEZO2, PIH1D1, PIK3CD, PIK3IP1, PIMREG, PINK1, PIP4K2C, PIP5K1A, PITPNM3, PITX2, PIWIL2, PKD2, PKDCC, PKNOX2, PKP1, PKP4, PLAAT1, PLAAT3, PLAC9, PLAT, PLAU, PLCB1, PLCB4, PLCD1, PLCG2, PLEKHA2, PLEKHA7, PLEKHG2, PLEKHG5, PLEKHH2, PLEKHM1, PLK1, PLOD2, PLP1, PLP2, PLPP4, PLPPR4, PLSCR4, PLXDC2, PLXNA2, PLXNA4, PLXNB1, PLXNC1, PMAIP1, PMP22, PNMA2, PNMA3, PNMA8A, PNP, POC1A, PODNL1, PODXL2, POMGNT2, POMZP3, POSTN, PPARG, PPFIA3, PPFIA4, PPP1R13L, PPP1R14A, PPP1R9A, PPP1R9B, PPP2R2C, PPP2R3A, PQBP1, PRAC2, PRAME, PRCP, PRKAG2, PRKCZ, PRKG2, PRMT2IP, PROCA1, PROS1, PROSER2, PRPS1, PRR16, PRR33, PRRG1, PRRG3, PRRT1, PRRX1, PRSS12, PRSS3, PRSS51, PRUNE2, PSAT1, PSCA, PSEN2, PSG1, PSG5, PSG6, PSG7, PSMG3, PSRC1, PSTPIP2, PTCH2, PTGDS, PTGER1, PTGER2, PTGER3, PTGER4, PTGES, PTGIS, PTH1R, PTHLH, PTK2B, PTMS, PTPN20, PTPN3, PTPRB, PTPRF, PTPRH, PTPRN, PTPRO, PTPRQ, PTTG1, PTTG1IP, PUDP, PWP2, PYCR1, PYGL, PYROXD2, QPRT, QRICH2, R3HCC1, RAB11FIP2, RAB11FIP5, RAB15, RAB27A, RAB36, RAB3B, RAB8B, RAC2, RAC3, RAET1G, RAG1, RAI14, RAI2, RALBP1, RAMP1, RANBP17, RAP1GAP, RAP2A, RAPGEF5, RARRES2, RASA2, RASAL2, RASD1, RASD2, RASEF, RASGEF1A, RASGRP2, RASGRP3, RASL12, RASSF2, RASSF3, RBM24, RCBTB1, RDH10, RDH5, RELB, REM1, RERG, RETREG1, REX1BD, RFK, RFLNB, RGL4, RGN, RGS10, RGS16, RGS3, RGS4, RGS5, RGS7, RGS9, RHOB, RHOBTB1, RHOBTB3, RHOC, RHOJ, RHOU, RHPN2, RIMS1, RIN1, RIN2, RIPK3, RIPK4, RND3, RNF11, RNF113A, RNF128, RNF144B, RNF152, RNF167, RNF187, RNF208, RNF212, ROBO2, ROBO3, ROBO4, RORA, RPAIN, RPL22L1, RPL23A, RPL39L, RPS2, RPS4X, RPS4Y1, RPS6KA1, RPS6KA3, RPSA, RRAD, RRAGD, RRP7A, RSPH3, RSPO1, RSPO3, RSPO4, RTKN2, RUBCNL, RUNDC3B, RUNX3, RUVBL2, RWDD2B, RXFP1, RXRA, RYBP, S100A16, S100A3, S1PR1, S1PR2, S1PR3, SACK1G, SACK1H, SALL1, SAMD4A, SAMD5, SAPCD2, SATB1, SCAF11, SCAMP5, SCARA5, SCARB1, SCARF2, SCCPDH, SCD5, SCG2, SCG5, SCIN, SCN1B, SCN3A, SCNN1D, SCRG1, SCUBE3, SDC1, SDC2, SDK1, SDK2, SDR42E1, SEC31B, SECISBP2L, SEL1L3, SELENBP1, SELENOP, SELENOW, SELPLG, SEMA3A, SEMA3B, SEMA3C, SEMA3D, SEMA3E, SEMA3F, SEMA3G, SEMA5B, SERINC2, SERPINB2, SERPINB6, SERPINB7, SERPINB8, SERPINB9, SERPINF1, SERPING1, SERPINI1, SERTAD4, SESN2, SETDB2, SEZ6L2, SFN, SFRP1, SFRP4, SGCD, SGCG, SGIP1, SGK1, SGK3, SGTB, SH2D4A, SH2D5, SH3BGRL3, SH3BP2, SH3BP5, SHANK2, SHB, SHC2, SHC3, SHISA9, SHISAL1, SHMT2, SHROOM3, SHTN1, SIGIRR, SIPA1L2, SIX1, SIX2, SKAP2, SLC12A6, SLC12A7, SLC16A11, SLC16A3, SLC17A5, SLC17A9, SLC19A2, SLC1A2, SLC1A3, SLC1A4, SLC20A2, SLC25A18, SLC25A30, SLC25A5, SLC27A3, SLC27A5, SLC29A1, SLC29A2, SLC29A4, SLC2A1, SLC2A14, SLC2A6, SLC2A9, SLC30A3, SLC30A4, SLC35E2B, SLC35F2, SLC35F5, SLC35G1, SLC35G2, SLC38A5, SLC39A10, SLC39A6, SLC39A8, SLC3A2, SLC40A1, SLC43A3, SLC44A3, SLC49A3, SLC4A3, SLC4A4, SLC5A12, SLC5A3, SLC6A8, SLC6A9, SLC7A5, SLC7A8, SLC9B2, SLCO3A1, SLIT3, SLITRK1, SLITRK3, SLITRK5, SMAD9, SMAGP, SMARCA2, SMARCD3, SMCO4, SMIM43, SMOC1, SMYD3, SNCAIP, SNED1, SNX18, SNX29, SOBP, SOCS5, SOD3, SORBS3, SORT1, SOX9, SPAAR, SPAG7, SPATA22, SPATC1L, SPC24, SPC25, SPECC1, SPOCK1, SPON2, SPP1, SPRING1, SPRY1, SPSB1, SPSB4, SQLE, SQSTM1, SRC, SRD5A2, SRFBP1, SRGAP1, SRGN, SRPX2, SRY, SSBP4, SSC4D, SSPN, SSTR1, ST3GAL6, ST7L, ST8SIA1, ST8SIA2, STAC, STARD10, STARD5, STARD8, STAT1, STAT4, STAT5B, STC1, STC2, STEAP1, STEAP1B, STEAP2, STEAP3, STEAP4, STK17B, STK32B, STMN1, STMN2, STN1, STRIP2, STS, STT3B, STX3, STXBP2, STXBP6, SUGCT, SULF1, SULF2, SULT1B1, SUSD1, SUV39H1, SVIP, SWAP70, SWI5, SYN2, SYNC, SYNDIG1, SYNGR2, SYNPO2, SYT7, SYTL2, SYTL4, TAC1, TACC2, TACC3, TAF1A, TAFA2, TAMALIN, TANC1, TANC2, TBC1D3F, TBC1D4, TBK1, TBL1X, TBX20, TBXA2R, TCF12, TCF7L1, TCN2, TECR, TEDC1, TENM2, TENM3, TENM4, TES, TET3, TEX2, TFAP2C, TFPI, TGFB1, TGFBR1, TGFBR2, TGM2, THAP11, THBS4, THEM6, THG1L, THNSL2, THOC6, THRA, THSD7B, TIAM2, TIMP3, TIMP4, TINAGL1, TIPARP, TK1, TKT, TLCD2, TLN2, TM4SF1, TM4SF20, TMC4, TMC6, TMEFF2, TMEM121, TMEM123, TMEM132B, TMEM132D, TMEM140, TMEM154, TMEM171, TMEM176A, TMEM176B, TMEM18, TMEM184A, TMEM187, TMEM192, TMEM200C, TMEM255B, TMEM35A, TMEM38B, TMEM47, TMEM74, TMEM97, TMOD2, TMT1B, TMTC1, TMX3, TNC, TNFAIP3, TNFRSF11A, TNFRSF11B, TNFRSF19, TNFRSF21, TNFSF10, TNFSF9, TNIK, TNNC2, TOR3A, TOR4A, TOX, TP63, TPGS2, TPH1, TPPP3, TPRN, TPST1, TPX2, TRABD2B, TRAF4, TRAM1, TRANK1, TREH, TRIB2, TRIB3, TRIL, TRIM47, TRIM61, TRIM9, TRMT9B, TRO, TROAP, TRPC6, TRPV2, TRPV6, TSC22D2, TSHZ2, TSLIG3C, TSLP, TSPAN13, TSPAN18, TSPAN2, TSPOAP1, TTC12, TTC29, TTC7A, TTC9, TTLL7, TTN, TTYH3, TUSC3, TXNIP, TXNRD1, TYMP, TYW1B, UBE2C, UBE2D4, UBE2L6, UBE2S, UBQLNL, UBXN1, UCHL1, UCN2, UCP2, UFSP1, UGDH, UGT8, UHMK1, ULBP1, ULBP2, ULK4, UNC5B, UPP1, USH2A, USP12, USP53, USP9Y, UTY, VCAM1, VEPH1, VGLL3, VIT, VOPP1, VWA7, WARS1, WASHC2A, WDR18, WDR44, WIF1, WNK4, WNT11, WNT16, WNT3, WNT4, WSCD1, WWC2, XBP1, XKR6, XPNPEP2, XRRA1, YBEY, YES1, ZBED1, ZBTB38, ZBTB46, ZCCHC14, ZCCHC18, ZDBF2, ZDHHC2, ZDHHC20, ZDHHC23, ZFHX2, ZFP36, ZFPM1, ZFY, ZIC1, ZIC2, ZIC3, ZIC4, ZMAT1, ZMYND10, ZMYND12, ZNF106, ZNF138, ZNF175, ZNF185, ZNF205, ZNF266, ZNF281, ZNF334, ZNF33B, ZNF395, ZNF396, ZNF423, ZNF442, ZNF462, ZNF516, ZNF521, ZNF541, ZNF581, ZNF608, ZNF671, ZNF676, ZNF703, ZNF704, ZNF738, ZNF772, ZNF880, ZNRF2, ZP3, ZRSR2, ZSWIM6
Column: mmc4.xls-Young_vs_Aged-SYMBOL

Paper: PMC13385434
